Paper: PMC12008747
Source: Rummagene, which extracts columns of genes from supplementary tables. Genes are given as human symbols even where the study used another organism, and not in the table's order.

Column: v1.xml-Table_1-Gene
Genes (8): USP45, ARID1A, USP28, BRCA2, BRCA1, CDKN2A, DIS3, EP300
